Paper: PMC11651751
Gene lists read by software from the paper's tables and supplementary files (Rummagene). Names were converted to human gene symbols, whatever the organism studied; row order is not kept.

Column: tcr-13-11-5983.nxml-Table_1-mRNAs; tcr-13-11-5983.nxml-Table_1-Ensemble_ID; tcr-13-11-5983.nxml-Table_4-mRNAs
Genes (9): PLPPR4 CRY2 PPP6R2 PTP4A1 ADORA1 PPA2 TPTE2 PPP2R2B CDKN3
